Gene lists read by software from the paper's tables and supplementary files (Rummagene). Names were converted to human gene symbols, whatever the organism studied; row order is not kept.

Genes (5): ETS1, TBXT, FOXA1, RBPJ, ZIC1
Column: Table7.XLSX-Sheet1-Unnamed_1; Table8.XLSX-Sheet1-Unnamed_1
Caption: Click here for additional data file

Paper: PMC8814421
